Paper: PMC9581967
Source: Rummagene, which extracts columns of genes from supplementary tables. Genes are given as human symbols even where the study used another organism, and not in the table's order.

Column: 41467_2022_33893_MOESM9_ESM.xlsx-SuppFigure_1e-Unnamed_18
Genes (14): ACKR2, C2, C3, C4A, C5, C6, C7, CD80, DIO2, DIO3, MAB21L3, NDUFA2, PLEKHM1, UBA7
